Source: Rummagene, which extracts columns of genes from supplementary tables. Genes are given as human symbols even where the study used another organism, and not in the table's order.

Genes (12): ERAP1, FUT2, HLA-A, HLA-C, IFNGR1, IL10, IL12A, IL12RB2, IRF8, KLRC4, LACC1, STAT4
Column: v1.xml-Table_2-Susceptibility_Loci

Paper: PMC10614427
